Source: Rummagene, which extracts columns of genes from supplementary tables. Genes are given as human symbols even where the study used another organism, and not in the table's order.

Genes (24): CPNE4, GSDME, BNIP1, TRIM36, RAB3IP, KIF26B, TAB2, DDX10, MON1B, APOB, TXLNB, GTF2E1, SLIT1, TRAPPC9, SUPT4H1, FOXN3, SYT1, STRIP1, ATXN1, HEY1, CPXM2, GRAMD1B, SHANK2, NAXD
Column: 12864_2025_11443_MOESM1_ESM.pdf-1-SNN

Genes (20): RAB2A, ANKRD42, FOXN3, SLC71A2, ZMIZ1, PTPN12, CCL24, FHOD3, COG6, C7orf25, TIFA, ENTREP2, SPEF2, CD38, ITIH5, PRICKLE2, FCHO2, SLC14A1, GRAMD1B, FUT8
Column: 12864_2025_11443_MOESM1_ESM.pdf-2-NUDCD2

Genes (7): ACO2, ANK2, CAPN14, CACNA2D1, ARMC2, CACNA1S, BCL2
Column: 12864_2025_11443_MOESM1_ESM.pdf-5-Gene_Symbol

Genes (26): TP63, SNX29, GRIN2B, TSPAN12, FUT9, CEACAM7, PTPRD, RARB, ZFPM2, KCNQ5, SNTB1, DLG5, LRP4, FOXN3, NRG3, FBXO39, DDX1, PIP4K2A, SVOP, CSMD1, SLC14A2, MGST2, HIPK2, NCOA1, NFIB, SLC44A1
Column: 12864_2025_11443_MOESM1_ESM.pdf-6-CCDC141

Genes (29): PPFIA4, IL27RA, FGF14, SLC12A8, TMEM156, FADS2, GPR161, PIK3C2G, NXN, NRXN3, BDH1, CLDN10, ARHGAP26, CCDC50, RBMS2, PCDH15, NTN1, SHANK2, LITAF, DGKB, CDH13, PDE1C, ATP9B, TOX, RELN, KCNN3, FYB1, HHIPL2, TMEM171
Column: 12864_2025_11443_MOESM1_ESM.pdf-7-ABCC3

Genes (25): CAPN14, CEACAM7, BCL2, KALRN, CACNA1S, NCOA1, GRIN2B, ARMC2, PTPRD, NRG3, EHHADH, RARB, CCDC141, LRP4, NFIB, ANK2, PIP4K2A, CSMD1, MGST2, CACNA2D1, MTUS1, SLC14A2, DDX1, KCNQ5, DLG5
Column: 12864_2025_11443_MOESM1_ESM.pdf-9-ACO2

Genes (6): ZFPM2, SVOP, SNX29, TP63, TSPAN12, UST
Column: 12864_2025_11443_MOESM1_ESM.pdf-10-SNTB1

Paper: PMC11899862
